Gene lists read by software from the paper's tables and supplementary files (Rummagene). Names were converted to human gene symbols, whatever the organism studied; row order is not kept.

Genes (87): SLC16A3 SLC5A6 SLC16A8 SLC26A2 ALDOA SLC2A2 ADH1A RHBG SLC23A1 SLCO1A2 STS SLC26A3 BAAT CYP2E1 SLC16A10 SLC19A1 PAPSS1 SLCO1B3 SLC32A1 IMPA1 IMPA2 OTC ADH1B SULT1A3 FBP2 LDHAL6A SLC25A10 ALDOB ATP10A GOT1 PAPSS2 SLC26A7 MAOB SLC3A1 ALDH7A1 SLC26A8 ADH4 SULT2A1 SLC2A3 SLC26A9 SLC7A9 SLC4A7 ALDH3B1 HSD17B7 SLC2A1 UEVLD ADH7 ADH5 LDHAL6B SLC6A12 TYR PTGS2 SLC16A1 ALDH3B2 LDHA DLD SLC22A2 SLC26A6 ADH1C PTGS1 CPS1 ADH6 FBP1 SLC29A2 BPNT1 SLC27A2 RHAG SLCO4A1 SDS UGT1A10 LDHB GRHPR HSD3B2 SLC16A7 SLC5A1 PNP SLC23A2 MAOA ALDH3A2 ALDH3A1 SLC22A1 SLC5A3 TBXAS1 LDHC UGT1A8 SLCO1B1 ALDOC
Column: MSB-17-e10260-s004.xlsx-EV10A-gene
Caption: toward normal using both Recon 3D and Recon 1 models (Materials and Methods; Table **EV10**)  Table EV10  Click here for additional data file

Genes (81): MTHFD2 UCK1 NME4 UCK2 SLC1A4 PIP5K1B INPP5J NUDT5 PIK3R2 PIK3CG PYCR1 GUK1 SLC38A1 PIK3CA INPP5A MTHFD1L HAS1 PIK3C3 SLC29A1 PRDX3 NME6 MTHFD1 SLC6A9 PIP4K2C PIP4K2B PIK3C2A SLC1A5 INPP4B HCST HAS2 PIK3R1 PTEN CDS2 INPP4A INPP5D CMPK1 SLC13A3 PIP5K1C SLC27A1 ALDOB ALDOA SLC27A4 SLC7A5 CDS1 ALDOC GPX4 INPPL1 INPP5B SLC22A5 SLC16A10 NT5C3A PIKFYVE GPX1 SLC4A4 PIP5K1A SLC8A1 SLC29A2 SLC4A5 HAS3 SLC38A2 SLC27A3 PIK3R3 PIK3R5 PIK3C2B PYCR2 SLC6A14 INPP5E SLC8A2 PC PIK3CD GAD1 SLC43A1 PIK3C2G PIP4K2A SYNJ1 SLC43A2 PIK3CB SLC8A3 SLC16A1 SLC36A1 INPP1
Column: MSB-17-e10260-s012.xlsx-EV7A-gene
Caption: metabolic reactions mapped to 81 genes, and 14 are targeted by known drugs (Table **EV7**)  Table EV7  Click here for additional data file

Genes (39): INPP4B SLC27A1 PIK3CA SLC4A5 GUK1 UCK2 SLC36A1 SLC6A9 PIK3CB SLC8A3 SLC29A2 PIK3R2 PIK3C2G INPP5B SLC16A10 SLC38A2 GPX1 PYCR1 PIK3C2A PIP5K1B NME6 SLC43A2 PIK3R3 PIP5K1C SLC1A4 INPP5E PYCR2 SLC27A3 INPPL1 GAD1 SLC29A1 MTHFD1 PIKFYVE PIK3R1 SYNJ1 SLC7A5 HAS2 MTHFD1L INPP5D
Column: MSB-17-e10260-s012.xlsx-EV7C-gene; MSB-17-e10260-s012.xlsx-EV7E-gene
Caption: metabolic reactions mapped to 81 genes, and 14 are targeted by known drugs (Table **EV7**)  Table EV7  Click here for additional data file

Genes (45): PIK3R2 INPP5B SLC7A5 PIK3C2A SLC1A4 SLC29A1 SLC8A3 SYNJ1 PIP5K1B SLC16A10 SLC36A1 INPPL1 PIKFYVE SLC25A20 GPX1 PLA2G4A PIK3R3 ACE2 SLC7A6 GUK1 PIK3CB UCK2 INPP4B INPP5E INPP5D SLC29A2 MTHFD1L SLC6A9 SLC27A3 HAS2 MTHFD1 PIK3R1 SLC38A2 TMPRSS2 PIK3C2G NME6 PIK3CA PYCR2 SLC4A5 SLC27A1 PIP5K1C GAD1 SLC43A2 PCYT2 PYCR1
Column: MSB-17-e10260-s012.xlsx-EV7D-Gene_Symbol
Caption: metabolic reactions mapped to 81 genes, and 14 are targeted by known drugs (Table **EV7**)  Table EV7  Click here for additional data file

Paper: PMC8552660
